Paper: PMC10988309
Source: Rummagene, which extracts columns of genes from supplementary tables. Genes are given as human symbols even where the study used another organism, and not in the table's order.

Column: jcav15p2580s2.xls-Table_S3-Table_S3_The_WGCNA_of_brown_genes
Genes (127): ADRM1, ANAPC11, ANAPC7, ASB1, ASB6, ATG7, AUP1, AURKA, BARD1, BOP1, BRCA1, CCNF, CDC20, CDCA3, CHAF1B, CHD4, COPS5, COPS6, CORO7, CPNE1, DMWD, DNAJB2, DTL, DTX2, EIF3F, EIF3H, EIF3I, EPS15L1, FANCD2, FBXL6, FUS, GGA1, GNB1L, GNB2, GRWD1, HIC2, ING5, IRF2BP1, LZTR1, MARK4, MED8, MIB2, MLST8, NACA, NACC1, NARF, NEDD8, NLE1, NOSIP, NSFL1C, NSMCE2, NUP43, NUP62, OTUB1, OTUD5, PAF1, PCGF1, PHF14, PJA1, PSMD4, RAD18, RBBP7, RBCK1, RBX1, RHBDD3, RNF113A, RNF126, RNF149, RNF187, RNF220, RNF25, RNF7, RNF8, RNFT2, RPS27A, RRP9, SAE1, SART1, SEC13, SENP3, SH3GL1, SHARPIN, SHKBP1, SPSB2, SRM, STRN4, TAF1D, TBCB, TBL3, THOC3, THOC6, TRAF2, TRAIP, TRIM11, TRIM28, UBA52, UBAC1, UBE2C, UBE2I, UBE2J2, UBE2L3, UBE2M, UBE2S, UBE2T, UBE2V2, UBL4A, UBL7, UBOX5, UBXN1, UBXN11, UFC1, UHRF1, URM1, USP11, VHL, WDHD1, WDR4, WDR54, WDR62, WDR70, WDR76, WDR77, WIPI2, ZBTB17, ZBTB24, ZBTB45, ZC3HC1

Column: jcav15p2580s2.xls-Table_S4-Unnamed_1
Genes (10): AURKA, BOP1, CDC20, CDCA3, CHAF1B, DTL, UBE2C, UBE2S, UHRF1, WDR76

Column: jcav15p2580s2.xls-Table_S6-Unnamed_1
Genes (63): ACTA2, AGR2, AGXT, AHSG, AKR1C3, APOA2, APOC2, APOC3, APOH, BATF, C1QA, C1QB, C1QC, CCL3, CCL3L3, CCL5, CD5L, CFD, CKB, CLDN5, CPA3, CXCL10, CYP2E1, EPCAM, FABP1, FCN3, GLB1, GNG11, GNLY, GZMA, GZMB, HLA-DPA1, HLA-DPB1, HLA-DQA1, HLA-DQB1, HLA-DRA, HPGD, HPGDS, IGFBP7, IL7R, LYZ, MARCO, MYL9, NCOR2, NKG7, ORM1, PLVAP, RBP4, RBP7, RGS5, S100A4, S100A9, SLPI, SPINK1, SPP1, TAGLN, TFF2, TIGIT, TPSAB1, TPSB2, TTR, VCX2, VCX3A
